Paper: PMC11345852
Gene lists read by software from the paper's tables and supplementary files (Rummagene). Names were converted to human gene symbols, whatever the organism studied; row order is not kept.

Column: NIHMS2011877-supplement-9.xlsx-Downregulated_in_Hypo-Genes
Genes (11): UPF1, LGR4, PTPN12, TUBB3, PACSIN2, IGF1R, SLC41A2, GLI1, FGFRL1, SGSH, FGFR1
